Paper: PMC12521637
Source: Rummagene, which extracts columns of genes from supplementary tables. Genes are given as human symbols even where the study used another organism, and not in the table's order.

Column: DMCN-67-1443-s005.pdf-0-Gene_s
Genes (13): AKT3, AP4M1, AUTS2, CACNA1A, DDX3X, FOXG1, GRIN2A, ITGA6, L1CAM, NPC1, TRRAP, TUBA1A, UBA5
